Paper: PMC3728992
Gene lists read by software from the paper's tables and supplementary files (Rummagene). Names were converted to human gene symbols, whatever the organism studied; row order is not kept.

Column: v1.xml-Table_2_1-System_Symbol
Genes (21): ABO, ACHE, AQP1, AQP3, ART4, B3GALNT1, BCAM, BSG, CD151, CD55, CR1, ERMAP, FUT1, ICAM4, KEL, RHAG, SEMA7A, SLC14A1, SLC4A1, XG, XK

Column: v1.xml-Table_2_1-Gene_Name_s
Genes (25): ABO, ACHE, ACKR1, AQP1, AQP3, ART4, B3GALNT1, BCAM, BSG, CD151, CD44, CD55, CR1, ERMAP, FUT1, FUT3, GCNT2, GYPC, ICAM4, KEL, RHAG, SEMA7A, SLC14A1, SLC4A1, XK

Column: v1.xml-Table_2_1-CD
Genes (15): ACKR1, ART4, BCAM, BSG, CD151, CD44, CD55, CD99, CR1, GYPC, ICAM4, KEL, RHAG, SEMA7A, SLC4A1
